Paper: PMC8336020
Source: Rummagene, which extracts columns of genes from supplementary tables. Genes are given as human symbols even where the study used another organism, and not in the table's order.

Column: 40478_2021_1232_MOESM6_ESM.xlsx-Table-EnsemblID; 40478_2021_1232_MOESM6_ESM.xlsx-Table-EnsemblID_1
Caption: linked to the same samples (common column of both tables). The gene set comprised **6**  Additional file 6. Candidate genes (n=185) associated with metabolites
Genes (103): ABCG2, ADAMTS20, ALOX5, ARHGEF5, AZGP1, C3orf52, CD34, CDC42EP1, CDCP1, CHL1, CHST9, CNTN4, COL2A1, CPQ, CREB3L1, CREB5, CTSF, DBX1, DDR2, DNAJC15, DNASE2, EFHC2, EFNA2, FAIM2, FGF5, FIBIN, FN1, FSTL5, GALNT5, GAS6, GCK, GNG7, GPC3, GPM6A, GRB7, HELT, HERC5, IDO1, IFI44L, IGFBP5, IL27RA, IQANK1, IRX1, IRX6, ISG20, ISL1, JDP2, KCNA1, KCNV1, KDF1, KHDRBS2, KL, KRT19, KRT20, LGSN, LINGO1, MAL2, MAPK13, NDN, NLGN1, NUP62CL, NXPH4, PCDHGB2, PCDHGC3, PCK2, PITX2, PLCB1, PLCXD3, PLPPR5, PRKCE, PRMT8, PROK2, PROSER2, PTN, PTPRO, RBM11, RIPK4, ROR1, RUNX1T1, SCN7A, SHISAL2B, SIGLEC1, SLC16A6, SLC27A2, SLC7A3, SLC9A4, SMAGP, SOX14, SPARC, SPOCK3, SRPX2, ST14, STC1, STON1, THBS4, TIGD7, TMBIM1, TMEM132D, TMEM184A, TRHDE, VLDLR, ZIC3, ZNF135

Column: 40478_2021_1232_MOESM6_ESM.xlsx-Table-symbol
Caption: linked to the same samples (common column of both tables). The gene set comprised **6**  Additional file 6. Candidate genes (n=185) associated with metabolites
Genes (105): ABCG2, ADAMTS20, ALOX5, ARHGEF5, AZGP1, C3orf52, CD34, CDC42EP1, CDCP1, CHL1, CHST9, CNTN4, COL2A1, CPQ, CREB3L1, CREB5, CTSF, DBX1, DDR2, DNAJC15, DNASE2, EFHC2, EFNA2, FAIM2, FCGBP, FGF5, FIBIN, FN1, FSTL5, GALNT5, GAS6, GCK, GNG7, GPC3, GPM6A, GRB7, HELT, HERC5, IDO1, IFI44L, IGFBP5, IL27RA, IQANK1, IRX1, IRX6, ISG20, ISL1, JDP2, KCNA1, KCNV1, KDF1, KHDRBS2, KL, KRT19, KRT20, LGSN, LINGO1, MAL2, MAPK13, NDN, NLGN1, NUP62CL, NXPH4, PCDHGB2, PCDHGC3, PCK2, PITX2, PKD1L3, PLCB1, PLCXD3, PLPPR5, PRKCE, PRMT8, PROK2, PROSER2, PTN, PTPRO, RBM11, RIPK4, ROR1, RUNX1T1, SCN7A, SHISAL2B, SIGLEC1, SLC16A6, SLC27A2, SLC7A3, SLC9A4, SMAGP, SOX14, SPARC, SPOCK3, SRPX2, ST14, STC1, STON1, THBS4, TIGD7, TMBIM1, TMEM132D, TMEM184A, TRHDE, VLDLR, ZIC3, ZNF135

Column: 40478_2021_1232_MOESM6_ESM.xlsx-Table-label
Caption: linked to the same samples (common column of both tables). The gene set comprised **6**  Additional file 6. Candidate genes (n=185) associated with metabolites
Genes (158): ABCG2, ACTA2, ADAM12, ADAMTS20, ADGRA2, ALOX5, ALOX5AP, ARHGEF5, ATP23, AZGP1, BEGAIN, C1QTNF6, C1orf174, C3orf52, C5orf15, CALD1, CCDC90B, CD34, CDC42EP1, CDCP1, CHL1, CHST9, CLEC14A, CNN2, CNTN4, COL2A1, COL5A1, COL6A1, COXFA4L2, CPQ, CPXM2, CREB3L1, CREB5, CTSF, DBX1, DDR2, DNAAF5, DNAJC15, DNASE2, DOCK6, EDNRA, EFHC2, EFNA2, EHD2, FAIM2, FBN1, FCGBP, FGF5, FIBIN, FN1, FSTL5, GALNT5, GAS6, GCK, GNG7, GPC3, GPM6A, GPR180, GRAMD1A, GRB7, HELT, HEMK2, HERC5, HVCN1, IDO1, IFI44L, IGFBP5, IGFBPL1, IL27RA, IQANK1, IRX1, IRX6, ISG20, ISL1, JAG1, JDP2, KCNA1, KCNV1, KHDRBS2, KL, KRT19, KRT20, LEMD2, LGSN, LINGO1, MAL2, MAPK13, MCAM, MMP11, MMP9, MSRB3, MTNAP1, MYL9, NAA10, NDN, NLGN1, NOTCH3, NUP62CL, NXPH4, OLFML2A, P3H1, PCDHGB2, PCDHGC3, PCED1B, PCK2, PDGFRB, PEAR1, PHLDB2, PITX2, PKD1L3, PLCB1, PLCXD3, PLVAP, POFUT2, PRKCE, PRMT8, PROK2, PROSER2, PTN, PTPRO, RBM11, RIPK4, ROR1, RUNX1T1, S1PR2, SCN7A, SIGLEC1, SLC16A6, SLC27A2, SLC7A3, SLC9A4, SMAGP, SOX14, SPARC, SPOCK3, SRPX2, ST14, STC1, STON1, SURF4, TBX2, THAP3, THBS4, TIGD7, TMBIM1, TMEM132D, TMEM161A, TMEM184A, TOR2A, TRHDE, TRIM26, TRMT2A, UACA, VEGFA, VLDLR, VSTM4, ZIC3, ZNF135

Column: 40478_2021_1232_MOESM6_ESM.xlsx-Table-labelall
Caption: linked to the same samples (common column of both tables). The gene set comprised **6**  Additional file 6. Candidate genes (n=185) associated with metabolites
Genes (161): ABCG2, ACTA2, ADAM12, ADAMTS20, ADGRA2, ALOX5, ALOX5AP, ARHGEF5, ATP23, AZGP1, BEGAIN, C1QTNF6, C1orf174, C3orf52, C5orf15, CALD1, CCDC90B, CD34, CDC42EP1, CDCP1, CHL1, CHST9, CLEC14A, CNN2, CNTN4, COL2A1, COL5A1, COL6A1, COXFA4L2, CPQ, CPXM2, CREB3L1, CREB5, CTSF, DBX1, DDR2, DNAAF5, DNAJC15, DNASE2, DOCK6, EDNRA, EFHC2, EFNA2, EHD2, FAIM2, FBN1, FCGBP, FGF5, FIBIN, FN1, FSTL5, GALNT5, GAS6, GCK, GNG7, GPC3, GPM6A, GPR180, GRAMD1A, GRB7, HELT, HEMK2, HERC5, HVCN1, IDO1, IFI44L, IGFBP5, IGFBPL1, IL27RA, IQANK1, IRX1, IRX6, ISG20, ISL1, JAG1, JDP2, KCNA1, KCNV1, KDF1, KHDRBS2, KL, KRT19, KRT20, LEMD2, LGSN, LINGO1, MAL2, MAPK13, MCAM, MMP11, MMP9, MSRB3, MTNAP1, MYL9, NAA10, NDN, NLGN1, NOTCH3, NUP62CL, NXPH4, OLFML2A, P3H1, PCDHGB2, PCDHGC3, PCED1B, PCK2, PDGFRB, PEAR1, PHLDB2, PITX2, PKD1L3, PLCB1, PLCXD3, PLPPR5, PLVAP, POFUT2, PRKCE, PRMT8, PROK2, PROSER2, PTN, PTPRO, RBM11, RIPK4, ROR1, RUNX1T1, S1PR2, SCN7A, SHISAL2B, SIGLEC1, SLC16A6, SLC27A2, SLC7A3, SLC9A4, SMAGP, SOX14, SPARC, SPOCK3, SRPX2, ST14, STC1, STON1, SURF4, TBX2, THAP3, THBS4, TIGD7, TMBIM1, TMEM132D, TMEM161A, TMEM184A, TOR2A, TRHDE, TRIM26, TRMT2A, UACA, VEGFA, VLDLR, VSTM4, ZIC3, ZNF135

Column: 40478_2021_1232_MOESM4_ESM.xlsx-RNAseqHumanMouse-EnsemblID; 40478_2021_1232_MOESM4_ESM.xlsx-RNAseqHumanMouse-Symbol
Caption: PCA of all samples, based on a gene set selected by sparse PCA (SPCA, 2**4**)  Additional file 4. List of candidate genes (n=247) for aggregated human and mouse RNAseq data; Candidate genes (n=208) mouse only
Genes (134): APH1A, ARHGAP11A, ARLN, ASF1B, ASPM, ATAD2, ATP5PB, AURKA, BUB1, BZW1, C11orf58, CCNA2, CCNB2, CCNI, CDCA5, CDCA7, CDCA7L, CDK1, CDK13, CENPE, CENPF, CHMP3, CKAP2, CKAP2L, CLPTM1L, COPS8, COPZ1, CRCP, CS, CSDE1, CSNK2A2, CUL3, CYB5B, DCTN2, DDOST, DDX23, DLGAP5, DTL, DYRK1A, E2F1, ECT2, EFTUD2, EIF3J, ENSA, EPM2AIP1, ESPL1, FAF1, FANCI, FBXO21, FKBP1A, FYTTD1, GGPS1, GINS1, GNB1, GOLGA5, GRSF1, HADHA, HMGB2, HMGB3, IMMT, IST1, KIAA1143, KIAA1191, KIF11, KIF15, KIF18B, KIF22, KIF23, KIF2C, KIFC1, LMNB1, LRRC41, LRRC47, LTAP1, MBTPS1, MCM8, METAP2, MRFAP1L1, MTA2, NCAPG2, NDC80, NDUFA10, NELFB, NMT1, NRDC, NUF2, NUSAP1, OAZ1, PBK, PCNA, PEX19, PFKM, PHAX, PPIG, PRC1, PRPF19, PSMD1, PSMD2, PSME3, PTDSS1, PTGES3, PWP1, RAF1, RANBP9, SART3, SEC13, SEC63, SF3A1, SF3A3, SMC2, SNAP29, SRP54, SRP68, SSRP1, STRAP, TBCD, TERF2, THRAP3, TIMELESS, TMED4, TMPO, TOMM70, TOP2A, TP53, TPX2, TTK, TYMS, UBE2C, UBE2D3, UBE2N, USP5, WDR62, WIPI2, YKT6

Column: 40478_2021_1232_MOESM4_ESM.xlsx-RNAseqHumanMouse-ConvertedEnsemblID
Genes (107): AFTPH, APBB1IP, APOBEC1, ARHGAP30, ARPC1B, B2M, BIN2, C1QC, C3AR1, CD300C, CD52, CD53, CD84, CD86, CSF3R, CSNK2A1, CTSH, CTSS, CUL1, CXCL16, CYTH4, DDX1, DLD, DLST, DNASE2, DOCK2, ELK3, EMC7, EXOC6B, F11R, FCER1G, FCGR1A, FCGR2A, FERMT3, FES, GSDMD, GUSB, HAVCR2, HCK, HCLS1, HK2, HPGDS, IRF5, IRF8, ITGB2, KLHL6, KPNA6, LAG3, LAPTM5, LCP1, LCP2, LGALS13, LGALS3BP, LY86, LYN, MAN2B1, MARF1, MS4A6A, MTMR3, MTOR, MYO1F, NCF2, NCF4, NCKAP1L, NPL, OLFML3, P2RY6, PALD1, PARP9, PLCG2, PLD4, PLEK, PNPLA8, PPM1A, PPP2CB, PSMB8, PTPN6, PYCARD, RAB3IL1, RABEP1, RAC2, SLC11A1, SLC15A3, SLC25A52, SLC49A4, SLC7A7, SP140, SPI1, TCN2, TGFB1, TGFBR2, TIFAB, TIPE2, TLR2, TNFRSF1B, TNPO3, TOR3A, TREM2, TYROBP, UBE2J1, UNC93B1, USO1, VAV1, VPS26B, VPS39, WAS, ZC3HAV1
